Paper: PMC10172832
Source: Rummagene, which extracts columns of genes from supplementary tables. Genes are given as human symbols even where the study used another organism, and not in the table's order.

Column: main.nxml--Unnamed_0
Caption: did not change significantly during the period evaluated. The physiological parameters are expressed in **Table 5**  Physiological parameters (mean ± standard deviation) in dogs submitted to sedation with 0.2 mg/kg of xylazine and 2.5 µg/kg of fentanyl (XF), and 2 µg/kg of dexmedetomidine and 2.5 µg /kg fentanyl (DF)HRDFSBPMBPDBPfRT
Genes (5): CFD HR MBP POMT1 DBP
